Paper: PMC10806268 (part 24 of 167)
Source: Rummagene, which extracts columns of genes from supplementary tables. Genes are given as human symbols even where the study used another organism, and not in the table's order.

Column: mmc5.xlsx-h_all_v2022_1_Hs_symbols-Unnamed_86
Genes (2048): ABCA1, ABCA12, ABCA2, ABCA3, ABCB8, ABCC11, ABCG2, ABL2, ABO, ABRAXAS1, ACACB, ACADM, ACAN, ACAT1, ACIN1, ACOT7, ACOX3, ACSF3, ACSL1, ACSM2A, ACSS1, ACTC1, ACTG1, ACTL6B, ADAM11, ADAM2, ADAMTS1, ADAMTS20, ADCY1, ADCY2, ADCY5, ADCYAP1, ADGRG1, ADIPOQ, ADM, ADNP, ADORA2B, ADRA1A, ADRA1D, ADRA2B, ADRB1, ADRB2, AFAP1L2, AFF4, AGAP2, AGO2, AGO3, AGRN, AGT, AGTPBP1, AHR, AIRE, AK2, AK8, AKR1C1, AKR1C2, AKR1C4, AKT1, AKT3, ALAS2, ALDH1A3, ALDH1L2, ALG10B, ALKBH8, ALOX15B, ALOX5, AMACR, AMBRA1, AMELY, AMFR, AMH, AMIGO1, AMIGO3, ANAPC1, ANAPC10, ANAPC16, ANAPC7, ANG, ANGPT1, ANK2, ANK3, ANKRD9, ANO2, ANPEP, ANXA11, ANXA2, ANXA5, AOC2, AP1G1, AP1G2, AP1M1, AP2A2, APAF1, APBA1, APBB1, APEX1, APLF, APOB, APOBEC3B, APOBEC3H, APOC2, APOE, APP, AQP1, AQP10, ARC, ARF4, ARFGEF2, ARHGAP1, ARHGAP27, ARHGAP28, ARHGAP29, ARHGAP6, ARHGDIA, ARHGEF2, ARHGEF7, ARID2, ARK2C, ARNT, ARRB2, ARSB, ASB13, ASCC2, ASCL1, ASIP, ATAD5, ATF2, ATF3, ATF4, ATM, ATOH8, ATP11B, ATP13A2, ATP1A2, ATP1A3, ATP1B3, ATP2B3, ATP2C1, ATP5F1A, ATP5ME, ATP6V0D1, ATP6V1A, ATP6V1B2, ATP6V1C1, ATP6V1G1, ATP7A, ATP8B1, ATR, ATRX, AURKA, AURKAIP1, AURKB, AURKC, AVP, AXIN2, B2M, B4GALNT2, B4GALT1, B4GALT4, B9D2, BACE1, BAG3, BAG6, BAK1, BAMBI, BAX, BBS2, BBS4, BBS5, BCAS3, BCL2, BCL3, BCL7C, BCR, BDNF, BEST3, BFSP2, BHMT2, BICDL1, BIN1, BIRC2, BMAL1, BMP10, BMP2, BMP4, BMP5, BMP6, BMP7, BMP8A, BMPR1A, BMPR1B, BMPR2, BNIP3L, BPGM, BPHL, BPNT2, BRD1, BRD4, BRD8, BRK1, BRMS1, BRSK1, BTD, BTK, BUD13, C18orf32, C1QBP, C2CD4A, C2orf69, C3, C8A, C9orf72, CACNB2, CACNG5, CACNG7, CACNG8, CACTIN, CALCA, CALM1, CALM2, CAMK2D, CANT1, CANX, CAP1, CARD16, CARD8, CARD9, CARTPT, CASP3, CASP6, CASP8, CASP8AP2, CASQ2, CASR, CASTOR2, CAT, CATSPER4, CAV1, CAV2, CAV3, CAVIN4, CBFA2T3, CBL, CBLB, CCDC3, CCDC66, CCIN, CCL11, CCL13, CCL20, CCL21, CCL3, CCL5, CCL7, CCL8, CCN3, CCNA2, CCNB1, CCND1, CCNE1, CCR1, CCR3, CCR5, CCR7, CCSAP, CD109, CD177, CD1D, CD1E, CD34, CD36, CD38, CD4, CD40, CD55, CD74, CD79A, CD80, CDC14C, CDC16, CDC25A, CDC42, CDC45, CDC50B, CDC6, CDHR3, CDIP1, CDK19, CDK20, CDK5R1, CDK5RAP1, CDK6, CDKL5, CDKN2A, CDKN2B, CDT1, CEACAM1, CEACAM4, CEACAM6, CEBPB, CEBPG, CENPA, CENPE, CENPH, CENPS, CENPU, CEP120, CEP135, CEP192, CEP43, CEP57, CEP70, CFAP221, CFAP410, CFAP47, CFHR5, CFTR, CGAS, CH25H, CHCHD10, CHEK1, CHFR, CHI3L1, CHKB, CHMP3, CHMP4C, CHMP6, CHMP7, CHP1, CHP2, CHRM2, CHRM3, CHRNA7, CHRNB4, CHST1, CIT, CIZ1, CKAP4, CKS2, CLASP1, CLASP2, CLCC1, CLDN4, CLEC14A, CLEC16A, CLEC7A, CLK1, CLN3, CLN5, CLN8, CLOCK, CLPS, CLSTN1, CLTC, CLU, CMYA5, CNGA2, CNGA3, CNIH2, CNOT2, CNOT6, CNPY3, CNST, CNTN1, COL23A1, COL2A1, COL4A4, COL5A3, COLEC10, COLGALT2, COMP, COPB2, COPG1, COPS6, CORO1A, CORO1C, COX15, COX16, COX20, CPAP, CPS1, CPSF2, CPSF3, CPSF6, CPT2, CR1, CR2, CRAT, CREB3L2, CRH, CRK, CRLF3, CROT, CRTC2, CRY1, CSF1R, CSF2RB, CSPG5, CST7, CSTA, CTBP1, CTCF, CTNNA3, CTNNB1, CTNNBIP1, CTNND1, CTNND2, CTSB, CTSL, CTSO, CTSS, CTTNBP2NL, CUL4B, CUL7, CWC22, CX3CL1, CXADR, CXCL10, CXCL12, CXCL2, CXCL8, CXCR1, CYB561D2, CYFIP1, CYP11B1, CYP26B1, CYP27C1, CYP2C8, CYP2W1, CYP3A5, CYP8B1, CYSLTR1, DAAM2, DAB2, DAG1, DAP, DCAF8, DCN, DCP1B, DCPS, DCTN1, DDAH1, DDAH2, DDI2, DDT, DDX1, DDX11, DDX19A, DDX23, DDX28, DDX5, DDX60, DEAF1, DEFA1, DEFB105A, DEFB106A, DEFB126, DEFB135, DEFB4A, DEK, DENND5B, DERL1, DESI2, DGAT2, DGKQ, DHRS7C, DHTKD1, DHX36, DIMT1, DIS3L2, DISP2, DKKL1, DLG1, DLGAP2, DLGAP4, DLL4, DLX2, DMAP1, DMBX1, DMP1, DNA2, DNAH10, DNAH17, DNAJC10, DNAJC19, DNAJC24, DNAJC28, DNAL4, DNM2, DOCK2, DPEP1, DRAM2, DRD1, DRD2, DRD3, DRD4, DRD5, DROSHA, DSCC1, DTX1, DUSP22, DUSP28, DUSP3, DYNC2H1, DYNLL1, DYNLL2, DYNLT4, DYRK1A, E2F2, E2F4, E2F5, ECM1, EDC4, EDEM1, EDN2, EDNRA, EED, EFEMP2, EFNA5, EFNB1, EFR3A, EGFR, EGR1, EHD2, EIF2B1, EIF2S1, EIF4A3, EIF5B, ELAC2, ELANE, ELK1, ELL, ELMOD2, ELOC, ELP2, EMD, EMILIN1, ENTPD4, ENY2, EP300, EPB41, EPB41L3, EPB41L5, EPC2, EPHA1, EPHA2, EPHA4, EPHA5, EPHB2, EPO, EPS8, ERAP2, ERBB2, ERCC2, ERFE, ERLIN2, ERN1, ERN2, ERO1A, ESR1, ETFBKMT, ETS1, EVI5L, EXOC3, EXOC3L1, EXOC4, EXOC6, EXOG, EXT1, EZH2, EZR, F10, F11, F11R, F2, F2RL1, F2RL3, F5, F7, F9, FA2H, FAAP24, FABP1, FADD, FAM107A, FAM20B, FANCA, FAP, FARS2, FASLG, FASN, FASTK, FAT1, FAT3, FBN1, FBP2, FBXL2, FBXL5, FBXO11, FBXO5, FCGR2B, FCGR3A, FCRL1, FCRL3, FDPS, FDX1, FER, FERMT1, FERMT2, FERMT3, FES, FFAR2, FGD5, FGF10, FGF13, FGF18, FGF2, FGF8, FGFR3, FGFR4, FGG, FKBP1A, FLCN, FLNA, FLNB, FMC1, FMN1, FMO4, FN1, FNTA, FOLH1, FOLR1, FOS, FOXA2, FOXD3, FOXJ2, FOXL2, FOXN1, FOXN4, FOXO1, FOXO3, FOXO4, FPR2, FRS2, FSTL1, FSTL3, FTL, FUT1, FXN, FXYD2, FXYD5, FXYD7, FYN, FZD10, FZD4, FZD6, G6PD, GAB2, GABRA2, GABRD, GABRR1, GABRR3, GAD1, GADD45A, GADD45G, GALNT1, GALNT4, GAPDH, GAS6, GATA1, GATA3, GATA5, GBA1, GBE1, GBF1, GBP1, GBX2, GC, GCH1, GCKR, GCN1, GCNT1, GCSAM, GDE1, GDF3, GDI1, GDNF, GFER, GFM2, GFRA1, GGA1, GHRL, GJB2, GJB6, GJD3, GKN1, GLB1, GLB1L, GLG1, GLI3, GLUL, GLYATL1, GNA11, GNAI1, GNAI2, GNAO1, GNAS, GNAT2, GNB5, GNG11, GNG2, GNG7, GNL3, GNRHR, GOLGA4, GOLGA8A, GON7, GP5, GPD2, GPER1, GPLD1, GPM6A, GPR132, GPR26, GPR32, GPR68, GPRC5B, GPT2, GRAP, GRB10, GRB2, GREM1, GRHL3, GRIA1, GRIK2, GRIK5, GRIN1, GRIN3A, GRINA, GRK2, GRM5, GRN, GRP, GRPEL1, GSK3A, GSK3B, GSTA1, GSTK1, GSTM1, GSTM4, GTF2H3, GUCA1ANB-GUCA1A, GUCY2F, GYS2, H1-6, H2AB1, H2AC18, H2AC4, H2AC7, H2BC10, H2BC13, H2BC14, H2BC15, H2BC17, H2BC4, H2BC6, H2BC7, H2BC8, H2BC9, H2BW1, H2BW2, H3-3B, H3-5, H3C3, H3C6, H3C7, H3C8, H4C1, H4C13, H4C2, H4C3, H4C5, HACD3, HADH, HADHB, HAMP, HAPLN1, HAUS3, HAUS6, HAVCR1, HBD, HBEGF, HCAR2, HCK, HCN3, HDAC1, HDAC2, HDAC7, HELQ, HEMK1, HEY1, HGSNAT, HIF1A, HINFP, HIP1R, HIPK1, HKDC1, HLA-B, HLA-DQA1, HLA-DQA2, HLA-DQB1, HLA-DRB1, HLA-E, HLA-G, HMCES, HMGB1, HNF4A, HNRNPM, HNRNPU, HOMER1, HOXA3, HOXB8, HOXC11, HOXC9, HPCA, HPDL, HRG, HRH1, HSD17B1, HSD3B7, HSF1, HSP90AA1, HSP90AB1, HSP90B1, HSPA1A, HSPA1B, HSPA4, HSPB6, HSPD1, HTATIP2, HTD2, HTR1D, HTR2A, HTR2B, HTRA1, HTT, HUS1, HYAL1, IARS1, ICAM1, ICAM2, ICMT, ID1, ID2, IDH3G, IFIT1, IFNA13, IFNA2, IFNA8, IFNB1, IFNG, IFNGR2, IFNL3, IFNLR1, IGF1R, IGHMBP2, IGL, IGLL1, IL10, IL10RA, IL11, IL13RA2, IL15, IL17F, IL1A, IL1B, IL1RAPL1, IL2RB, IL2RG, IL3, IL33, IL4, IL4I1, IL6, IL6R, IL7, IMPACT, IMPDH2, IMPG2, ING2, INHBA, INHBB, INPP5K, INS, INSIG2, INSR, INTU, IRF7, IRX1, ISG15, ISL1, ISM1, ITCH, ITGA1, ITGA11, ITGA2, ITGA2B, ITGA3, ITGAV, ITGB1BP1, ITGB2, ITGB3, ITIH1, ITK, ITLN1, ITM2C, ITPKA, ITPKB, ITPR1, ITSN2, IZUMO1R, JAG1, JARID2, JMJD6, JPH3, JUP, KANSL1, KASH5, KAT7, KBTBD8, KCNA1, KCNA2, KCNA6, KCNAB3, KCNB1, KCNC2, KCND1, KCND2, KCND3, KCNE1, KCNH1, KCNIP1, KCNJ10, KCNJ13, KCNJ3, KCNK2, KCNMA1, KCNMB4, KCNRG, KCNS1, KCNU1, KDELR2, KDM1A, KDM2B, KDM3A, KDR, KIF16B, KIF1C, KIF2B, KIF5B, KIFC3, KIR2DL4, KLF4, KLHL2, KLHL22, KLHL3, KLLN, KLRC1, KLRK1, KMO, KMT5A, KNG1, KNTC1, KPNB1, KRAS, KREMEN1, KREMEN2, KRT15, KRT6B, KRT8, KRTAP11-1, KRTAP12-1, KRTAP19-5, KRTAP9-2, KSR2, LAIR2, LAMB1, LAMB4, LAMP1, LAMP5, LAMTOR5, LARP1, LASP1, LCE1A, LCE2B, LCE3A, LCP1, LCT, LDLR, LDOC1, LEFTY1, LEPR, LGALS3, LIG4, LILRA5, LIMK1, LMO3, LOC102723407, LOX, LPCAT4, LPIN1, LPL, LRAT, LRFN1, LRP1, LRP5, LRRC2, LRRC32, LRRC8D, LRRK2, LRRN4, LRRTM3, LSM14B, LSM6, LTAP1, LTB, LTF, LYAR, LYN, LYPD1, LZTFL1, LZTS1, MAD2L1, MAF, MAFB, MAGED1, MAGI2, MALL, MALT1, MAN1B1, MAP10, MAP1A, MAP1B, MAP1LC3A, MAP2K1, MAP2K2, MAP2K6, MAP3K11, MAP4, MAPK10, MAPK13, MAPK3, MAPK8, MAPT, MARK2, MBD2, MBD5, MBL2, MBOAT7, MBP, MBTD1, MC2R, MC3R, MCCC2, MCOLN1, MCRS1, MDH2, MDK, MDM2, MDM4, ME1, MEAK7, MECP2, MED11, MED19, MED20, MED21, MEF2A, MEGF8, MEIOB, MEN1, MESP1, MET, METTL1, MEX3B, MGAT4A, MGAT4C, MGLL, MIA3, MICAL1, MIEF2, MIMS2, MKLN1, MKS1, MLXIPL, MMAB, MMP1, MMRN2, MOB3A, MOCS2, MOGS, MON2, MORC3, MOV10, MPL, MPV17L2, MRGPRX2, MRGPRX3, MRNIP, MRPL37, MRPL53, MRPS18A, MSH6, MSX2, MT-ND4, MT-ND6, MTBP, MTERF3, MTHFR, MTMR14, MTOR, MTPN, MUC20, MUS81, MVB12A, MXD4, MYB, MYBBP1A, MYCBP, MYF5, MYH11, MYH6, MYL11, MYL3, MYLK3, MYO1C, MYO3B, MYO5A, MYO7A, MYO9A, MYORG, MYSM1, MZT1, NAA10, NABP2, NACC1, NANOS2, NANOS3, NAP1L2, NAPEPLD, NAPG, NASP, NAT8, NBN, NCAN, NCAPD3, NCAPH, NCBP1, NCBP2, NCF1, NCF2, NCK1, NCKAP1L, NCOA1, NCOA2, NCSTN, NDE1, NDUFA13, NDUFA6, NDUFAF5, NDUFB1, NDUFB10, NDUFB11, NDUFB5, NDUFS6, NDUFV1, NEDD4L, NEDD9, NEIL3, NEK10, NEK4, NEU1, NEU2, NF2, NFAM1, NFAT5, NFE2L2, NFIB, NFKB1, NFKBIA, NGF, NGRN, NHERF1, NHERF4, NIN, NKIRAS2, NKX2-1, NKX2-6, NKX3-1, NKX6-1, NLGN1, NLGN3, NLGN4Y, NLRP3, NLRP5, NLRP6, NMRK2, NOC2L, NOD2, NOL11, NOS2, NOTCH1, NOTCH2, NOVA2, NOX4, NPC1, NPFFR2, NPPC, NPS, NPTN, NPTX1, NPVF, NPY, NQO1, NR1D1, NR1H2, NR1H3, NR1H4, NR2C1, NR2F2, NR3C1, NR3C2, NR4A2, NR4A3, NRDC, NRDE2, NRROS, NRSN1, NSD2, NSMAF, NSMF, NSUN3, NSUN5, NT5C, NTRK1, NTRK2, NUDC, NUDT16, NUMA1, NUP133, NUP155, NUP188, NUP210, NUP35, NUP42, NUP93, NUSAP1, NVL, NXNL2, ODAD3, ODC1, OGDHL, ONECUT1, OPN1LW, OPN1MW, OPN3, OPRM1, OR11L1, OR1C1, OR1I1, OR2AG1, OR4D2, OR56B4, OR5A1, OR5AS1, OR6B1, OR6B3, ORM2, OS9, OSBP2, OSBPL2, OSBPL7, OSR1, OSTN, OVCA2, OVCH2, OXCT1, P2RX1, P2RX3, P2RX5, P2RY1, P2RY12, P2RY2, P3H1, P4HB, PABIR1, PAFAH1B1, PAIP1, PAK2, PAK6, PALLD, PALS1, PAPOLB, PAQR7, PARD3, PARK7, PARP1, PARVA, PAX2, PAX5, PAX6, PAXIP1, PC, PCDHGB3, PCK2, PCM1, PDCD10, PDCD4, PDE2A, PDE4B, PDE4DIP, PDGFB, PDGFRB, PDK1, PDK2, PDK3, PDS5A, PDXP, PDZD11, PECAM1, PELI3, PER2, PEX12, PFDN4, PFKL, PGAM2, PGLYRP2, PGM1, PHF10, PHF23, PHF5A, PHYH, PIK3CG, PIK3R1, PIK3R2, PIK3R3, PIK3R4, PIM3, PINX1, PIP4K2C, PIP5K1A, PIP5KL1, PIRT, PITPNA, PIWIL1, PKD1, PKD1L2, PKD2, PKLR, PKMYT1, PKN1, PKP2, PLA2G10, PLA2G1B, PLA2G4D, PLA2G5, PLAAT4, PLAU, PLCB1, PLCB3, PLCB4, PLCD1, PLCG1, PLCG2, PLD6, PLEC, PLEKHA7, PLEKHB1, PLET1, PLG, PLK1, PLK2, PLPP1, PLSCR1, PLVAP, PML, PNLDC1, PNPLA8, POLE3, POLR1E, POLR2L, POLR3GL, PORCN, POSTN, POU3F2, PPARA, PPARG, PPID, PPM1A, PPM1D, PPM1M, PPP1CB, PPP1CC, PPP1R15A, PPP1R16A, PPP1R1B, PPP1R3A, PPP1R3C, PPP1R3G, PPP1R8, PPP2CA, PPP2R1A, PPP2R2D, PRDM14, PRDX1, PRDX6, PREX1, PRICKLE2, PRIMPOL, PRKAA2, PRKACA, PRKACB, PRKAG3, PRKCA, PRKCD, PRKCE, PRKCH, PRKCI, PRKCZ, PRKD1, PRKD2, PRKDC, PRKN, PRM2, PRMT1, PRMT6, PRMT7, PRNP, PRODH, PROX1, PRPF19, PRPF4, PRRT2, PRXL2C, PSAT1, PSD3, PSD4, PSEN1, PSEN2, PSENEN, PSMA2, PSMB2, PSMB3, PSMB4, PSMB9, PSMC5, PSMD11, PSMD12, PSMD14, PSMD2, PSMD4, PSMD9, PSME4, PSMF1, PTAFR, PTEN, PTGS2, PTH1R, PTK2, PTK2B, PTN, PTPN11, PTPN22, PTPN23, PTPN5, PTPN6, PTPRC, PTPRJ, PTPRK, PTPRN2, PTTG2, PXN, PYGO2, PYY, RAB10, RAB11FIP4, RAB18, RAB26, RAB35, RAB3D, RAB3GAP2, RAB3IP, RAB6B, RAB7A, RAB7B, RABGEF1, RABL2B, RAC1, RAD17, RAD51C, RAD52, RAD9A, RAE1, RAF1, RALA, RANBP2, RANBP6, RANGAP1, RAPGEF2, RARA, RARG, RASGEF1A, RASGEF1B, RASGRF1, RASGRP1, RASSF5, RBCK1, RBFOX2, RBM10, RBM20, RC3H1, RC3H2, RCSD1, RDH10, REG3G, RELA, REPIN1, RETN, RFC3, RFC5, RGCC, RGS14, RGS16, RGS2, RGS7, RHNO1, RHOA, RHOT2, RHPN1, RIF1, RIGI, RILPL1, RIPK1, RIPK3, RMDN2, RNASE1, RNF113B, RNF13, RNF139, RNF215, RNF24, ROBO1, RORA, RP9, RPA2, RPE65, RPL10A, RPL15, RPL17, RPL23, RPL27, RPL35A, RPL36AL, RPLP0, RPS11, RPS20, RPS21, RPS3, RPS6KA1, RPS6KB2, RPS7, RPTOR, RPUSD3, RRAS2, RRM2B, RRP1B, RTN4, RUNDC3A, RUNX2, RXFP1, RXRA, RYK, SAMD14, SAMD4B, SAMD9L, SAP130, SCAP, SCARB1, SCFD1, SCIMP, SCIN, SCN10A, SCNN1A, SCNN1B, SCP2, SCRIB, SCRN3, SCUBE3, SCYGR7, SDC3, SDC4, SDCCAG8, SDHAF4, SDHB, SDHD, SDR16C5, SEC22B, SEC61B, SELE, SELENOK, SELENOS, SELP, SEM1, SEMA3A, SEMA3E, SEMA3F, SEMA4D, SEMA5A, SEMA6A, SENP2, SEPHS1, SERINC3, SERPINA12, SERPINA5, SERPING1, SESN2, SET, SETD2, SETD3, SETMAR, SETX, SEZ6L, SF3B4, SFN, SFRP1, SFRP2, SFRP5, SFTPA1, SFTPD, SFXN1, SGCA, SGK1, SGMS1, SGSH, SH2D1B, SH3GL1, SH3GL3, SH3KBP1, SHANK1, SHB, SHISA6, SHLD1, SHOX2, SHROOM3, SIDT2, SIK1, SIRPA, SIRT1, SIRT6, SIRT7, SIX2, SIX4, SKA1, SLAIN1, SLAMF1, SLC10A2, SLC16A3, SLC20A1, SLC22A12, SLC22A17, SLC22A4, SLC24A1, SLC24A5, SLC25A11, SLC25A12, SLC25A22, SLC25A26, SLC25A46, SLC25A5, SLC25A51, SLC25A6, SLC26A2, SLC26A7, SLC29A2, SLC2A1, SLC30A1, SLC31A1, SLC31A2, SLC35B2, SLC35B3, SLC35F6, SLC39A14, SLC39A2, SLC39A8, SLC4A1, SLC4A10, SLC5A5, SLC6A19, SLC6A2, SLC6A20, SLC6A6, SLC7A10, SLC7A8, SLC9A1, SLC9A9, SLC9B1, SLCO4C1, SLFN14, SLIT3, SLK, SLMAP, SLX1B, SMAD3, SMAD4, SMAD5, SMAD7, SMARCA4, SMARCA5, SMARCAD1, SMARCC1, SMARCE1, SMG6, SMO, SMOX, SMPD2, SNAP25, SNAP29, SNCA, SNRNP70, SNRPB, SNRPD2, SNRPG, SNW1, SNX17, SOCS2, SOCS3, SOCS4, SOCS7, SOD3, SORBS1, SOS1, SOST, SOX5, SOX8, SOX9, SPACA3, SPATA7, SPCS1, SPG7, SPHK2, SPINK5, SPMIP10, SPN, SPRED1, SPRED2, SPRN, SPTBN2, SRC, SREBF1, SRF, SRGAP2, SRI, SRSF12, SRSF3, SRSF6, SS18L1, SSU72, SSX2IP, ST3GAL1, ST3GAL3, ST6GAL2, ST6GALNAC5, STAB2, STAT5B, STATH, STK25, STK31, STK38L, STX10, STX16, STX17, STX1A, STX2, STX4, STXBP1, STXBP3, SULT1A3, SUN5, SV2A, SYCE2, SYK, SYNE1, SYNJ1, SYNPO2, SYPL1, SYT1, SYT11, SYT13, SYT17, SYT3, SYT4, SYT7, SYT9, SYTL4, TACR1, TAF5, TAOK1, TAOK3, TAS2R3, TAS2R43, TBC1D10A, TBC1D20, TBC1D30, TBCC, TBK1, TBL1XR1, TBR1, TBX20, TBX5, TCF7L2, TCFL5, TDG, TDO2, TDRD6, TEAD1, TEAD2, TEAD4, TEC, TEK, TENT5B, TERB2, TERT, TESPA1, TEX2, TF, TFDP1, TFPI2, TFRC, TGFB1, TGFB2, TGFB3, TGFBR1, TGFBR2, TGM2, TH, THBS1, THEM4, THOC5, THPO, THRB, TICAM1, TIGAR, TIGIT, TIMELESS, TIMM10B, TIMM9, TIPE3, TIRAP, TJP1, TLCD3B, TLR2, TLR4, TLR5, TM6SF2, TMBIM6, TMC2, TMC6, TMCO1, TMEM106B, TMEM119, TMEM175, TMEM216, TMEM38A, TMEM98, TMOD2, TMSB4X, TMSB4Y, TNF, TNFAIP6, TNFRSF1A, TNFRSF1B, TNFRSF4, TNFSF11, TNFSF4, TOB2, TOMM22, TOP2A, TOR1A, TP53, TP53AIP1, TP53I3, TP53INP1, TP53RK, TP63, TPBG, TPCN2, TPD52L1, TPM1, TPM2, TPR, TRABD2B, TRAF2, TRAK1, TRAPPC9, TREX1, TRIAP1, TRIM2, TRIM34, TRIM58, TRIM6, TRIP12, TRPC1, TRPC3, TRPC5, TRPM2, TRPM4, TRPM8, TSC1, TSC2, TSPAN4, TSPO, TSPYL6, TTC8, TTYH3, TUBA1A, TUBA3D, TUBA3E, TUBA4A, TUBGCP2, TUBGCP3, TULP3, TWF1, TWIST1, TXNDC12, TXNDC5, TXNRD1, TYK2, UBA52, UBB, UBC, UBE2C, UBE2V2, UBQLN1, UBQLN2, UBR3, UBXN1, UBXN2B, UCN2, UFD1, UGT1A1, UGT1A10, UGT1A6, UHMK1, UIMC1, UNC13B, UPF2, UQCC2, UQCR11, UQCRC1, UQCRFS1, USO1, USP15, USP16, USP17L2, USP19, USP33, USP37, USP43, USP51, USP7, USP9X, UVRAG, VAMP2, VARS2, VAX1, VAX2, VCL, VCP, VCPIP1, VDR, VEGFA, VIL1, VILL, VPS16, VPS33A, VPS37B, VSIG1, VSTM2L, VTA1, VTI1A, VTN, VWA8, WASL, WDR11, WDR5, WDR77, WDR93, WFS1, WIPI1, WIPI2, WNK3, WNT1, WNT10A, WNT11, WNT2, WNT3, WNT3A, WNT4, WNT6, WNT9B, WRAP53, WT1, XBP1, XCL1, XCL2, XIAP, XIRP2, XPO7, XRCC6, XRN2, YEATS2, YTHDF1, YWHAH, YWHAQ, ZAP70, ZBTB1, ZBTB17, ZC3H11A, ZC3H11B, ZC3H3, ZC3HAV1, ZDHHC12, ZDHHC19, ZDHHC22, ZDHHC5, ZDHHC7, ZEB1, ZFPM2, ZFY, ZFYVE1, ZMIZ1, ZMYND11, ZNF268, ZNF274, ZNF292, ZPBP2, ZRANB1, ZWILCH
